Paper: PMC8129109
Gene lists read by software from the paper's tables and supplementary files (Rummagene). Names were converted to human gene symbols, whatever the organism studied; row order is not kept.

Column: 41598_2021_Article_89713.nxml--Gene
Caption: lesions. Genes involved in ER stress are depicted in the clustered heatmap in Fig. **1**  The role of ER stress responsive proteins in atherosclerosisATF5DNAJB9ERN1XBP1CALRCANXATF6DDIT3 (CHOP)HSPA5 (GRP78)DNAJC10HSP90B1EIF2AK3ATF4
Genes (11): CANX, EIF2AK3, CALR, DNAJB9, ATF4, ATF6, ATF5, ERN1, DNAJC10, HSP90B1, XBP1
